Paper: PMC5457026
Source: Rummagene, which extracts columns of genes from supplementary tables. Genes are given as human symbols even where the study used another organism, and not in the table's order.

Column: uomf_april_7_2017_revisedsupplementarydatafile.xlsx-Sheet1-TMA_BLOCK
Genes (5): DDX47, EPC1, EPC2, RHBDL2, RRP1
